Gene lists read by software from the paper's tables and supplementary files (Rummagene). Names were converted to human gene symbols, whatever the organism studied; row order is not kept.

Genes (22): APC, ARID1A, BAP1, BRAF, FBXW7, FGFR2, FGFR3, GATA3, JAK1, KMT2B, KRAS, MTOR, POLE, PTEN, RB1, RBM10, SMAD4, SOX9, SPOP, STK11, TCF7L2, TP53
Column: nihpp-2025.09.29.25336906v1.nxml-Table_2-mutation

Paper: PMC12622151
